Gene lists read by software from the paper's tables and supplementary files (Rummagene). Names were converted to human gene symbols, whatever the organism studied; row order is not kept.

Genes (16): DLC1 GRIN3A UNC13A NXPH1 NRF1 SORCS2 CBS FSTL1 SHANK2 CHN2 CEP72 ATP8B3 TENM4 CRYL1 PPARGC1B ZNF804A
Column: 12881_2020_Article_968.nxml--Associated_Gene
Caption: Table **3**  Association of Baseline Methylationa at Each CpG Dinucleotide With Child Obesity Status at 36-Month Follow-UpFSTL1SORCS2ZNF804ASHANK2NRF1CBSDLC1ATP8B3CEP72CRYL1PPARGC1BODZ4CHN2NXPH1GRIN3AUNC13A

Paper: PMC7023819
